Paper: PMC9404758
Gene lists read by software from the paper's tables and supplementary files (Rummagene). Names were converted to human gene symbols, whatever the organism studied; row order is not kept.

Column: biomedicines-10-01819.nxml--Annotated_as_miR
Caption: pathology. The sdRNAs presented here represent the best studied sdRNAs to date. For convenience, **Table 1**  Summary of sdRNAs implicated in cancerAKT2FOXA2UNDETERMINEDTBX1YB-1TAF9BPIPOXCD44CDK12BIRC1XIAP (not confirmed)INPP4BMultiple (not confirmed)KRAS (not confirmed)MAD2L1, BAG1, RAP1B, RAB23WDR5
Genes (13): EN2, FGFR2, FOXA2, KRAS, LIMK1, MED1, PGK1, RDX, SLC2A1, SREBF2, TWIST1, WSB2, YES1

Column: biomedicines-10-01819.nxml--Target
Genes (11): AKT2, CD44, CDK12, FOXA2, INPP4B, NAIP, PIPOX, TAF9B, TBX1, WDR5, YBX1
